Paper: PMC12623789
Source: Rummagene, which extracts columns of genes from supplementary tables. Genes are given as human symbols even where the study used another organism, and not in the table's order.

Column: 41398_2025_3662_MOESM1_ESM.docx-11-Gene_ID
Genes (5): CCDC24, ELOVL1, MANBA, MED8, TIE1
